Source: Rummagene, which extracts columns of genes from supplementary tables. Genes are given as human symbols even where the study used another organism, and not in the table's order.

Genes (20): AHNAK2, ANLN, ANO1, AOX1, ASPM, CAPG, CEACAM5, CEACAM6, COL10A1, CXCL5, DKK1, FXYD3, GABRP, GCNT3, GJB2, GPRC5A, GPX2, IFI27, ITGA2, ITGA3
Column: 12885_2020_Article_6533.nxml--Gene_symbol
Caption: 463 tumor samples to 187 normal tissues. We have identified 10,861 unique DEG, where 70**2**  Description of the core-genes involved in the PDAC biological processKRT19LAMA3LAMB3LAMC2LCN2METNQO1OAS1S100A14S100PSERPINB5SLC2A1SLC44A4SLC6A14SLPITCN1TFF1TMC5TMPRSS4TSPAN1

Genes (20): KRT19, LAMA3, LAMB3, LAMC2, LCN2, MET, NQO1, OAS1, S100A14, S100P, SERPINB5, SLC2A1, SLC44A4, SLC6A14, SLPI, TCN1, TFF1, TMC5, TMPRSS4, TSPAN1
Column: 12885_2020_Article_6533.nxml--Gene_symbol_1

Genes (1646): A1CF, A2M, ABAT, ABCA1, ABCC2, ABCG1, ABHD17C, ABI3BP, ABR, ABRACL, ACADL, ACAT1, ACSL5, ACTA2, ACTB, ACTN1, ACVR1, ADAM10, ADAM12, ADAM17, ADAM22, ADAM28, ADAM9, ADAMTS12, ADAMTS2, ADAMTS6, ADCY3, ADCY7, ADGRA2, ADGRF1, ADGRG6, ADGRL4, AEBP1, AGFG1, AGR2, AGR3, AGT, AHNAK, AHNAK2, AHR, AIF1, AKAP12, AKR7A3, AKT3, ALB, ALDH1A3, ALDH6A1, ALKAL2, ALOX5, ALOX5AP, AMIGO2, AMMECR1, AMPD3, ANGPTL2, ANKRD10, ANKRD22, ANKRD29, ANKRD44, ANKRD50, ANKRD6, ANLN, ANO1, ANOS1, ANPEP, ANTXR1, ANTXR2, ANXA1, ANXA10, ANXA2, ANXA3, AOC1, AOX1, AP1S2, AP1S3, APBB1IP, APBB2, APCDD1, APCS, APLP2, APOA1, APOB, APOBEC3G, APOC1, APOC3, APOD, APOE, APOL1, AQP11, AQP8, AREG, ARHGAP26, ARHGAP30, ARHGAP42, ARHGDIB, ARID5B, ARL10, ARL4C, ARPC1B, ARPC5, ARSL, ASAP1, ASAP2, ASNS, ASPH, ASPHD2, ASPM, ASPN, ATP10D, ATP11A, ATP13A3, ATP1B3, ATP2A2, ATP2B4, ATP2C1, ATP4A, ATP8B2, ATP8B4, ATXN1, AUTS2, AXL, AZGP1, B3GALNT1, B3GNT5, B4GALT5, BACE1, BACE2, BAG2, BAIAP2L1, BANF2, BASP1, BAZ1A, BCAT1, BCL10, BCL11B, BCL2A1, BCL6, BGN, BHLHA15, BHLHE40, BHLHE41, BICC1, BICD1, BICD2, BIK, BIRC3, BMAL2, BMP2K, BMPR2, BNC2, BNIP2, BNIP3, BOC, BPGM, BRSK2, BSPRY, BST2, BTBD19, BTD, BTG2, BTN3A3, C11orf96, C16orf54, C19orf33, C1GALT1, C1QA, C1QB, C1QC, C1QTNF3, C1R, C1RL, C1S, C1orf116, C1orf162, C1orf54, C3, C3AR1, C3orf70, C3orf80, C4BPA, C5, C5AR1, C5orf46, CA4, CACNA1D, CACNA2D1, CALCRL, CALD1, CALHM6, CALU, CAMK2N1, CAMSAP2, CAP1, CAPG, CAPN8, CARD16, CARD6, CASP1, CASP8, CAVIN1, CBARP, CBFA2T3, CBFB, CBL, CBLB, CBS, CCDC102B, CCDC110, CCDC69, CCDC71L, CCDC80, CCDC88A, CCKBR, CCL18, CCL19, CCL2, CCL20, CCL25, CCN1, CCN2, CCN4, CCNA2, CCNB1, CCR1, CD109, CD14, CD163, CD200, CD300A, CD300LF, CD37, CD47, CD52, CD53, CD55, CD58, CD69, CD74, CD86, CD9, CD93, CDC42EP5, CDCA7, CDH11, CDH3, CDH6, CDK1, CDKN2B, CEACAM1, CEACAM5, CEACAM6, CEACAM7, CEBPB, CELA2B, CELF2, CEMIP, CENPF, CENPK, CENPU, CENPW, CEP55, CERS6, CFB, CFH, CFI, CFL1, CH25H, CHI3L1, CHIC2, CHML, CHRM3, CHST11, CHSY1, CILP, CKAP2, CKLF, CKS2, CLDN1, CLDN11, CLDN18, CLDN2, CLDN23, CLDN4, CLEC11A, CLEC2B, CLEC4A, CLEC5A, CLEC7A, CLIC1, CLIC4, CLIC6, CLIP4, CLMP, CMTM3, CMTM6, CNRIP1, COCH, COL10A1, COL11A1, COL12A1, COL14A1, COL15A1, COL16A1, COL1A1, COL1A2, COL3A1, COL4A1, COL4A2, COL4A5, COL5A1, COL5A2, COL6A1, COL6A2, COL6A3, COL8A1, COL8A2, COLEC12, COMP, COPS8, CORIN, CORO1A, CORO1C, CORO2A, COTL1, COXFA4L3, CP, CPA2, CPEB3, CPM, CPNE2, CPNE8, CPVL, CRACD, CRAT, CRIP1, CRIP2, CRISP3, CRISPLD1, CRISPLD2, CRLF3, CRP, CRTAP, CSF1R, CSF2RB, CSGALNACT1, CSGALNACT2, CST1, CST2, CST4, CSTA, CSTB, CTH, CTHRC1, CTNNB1, CTNND2, CTRL, CTSA, CTSB, CTSC, CTSE, CTSK, CTSS, CTTNBP2NL, CUZD1, CX3CR1, CXCL10, CXCL13, CXCL14, CXCL16, CXCL3, CXCL5, CXCL6, CXCL8, CXCL9, CXCR4, CYB5A, CYB5R2, CYBB, CYBRD1, CYGB, CYP1B1, CYP3A5, DACT1, DBN1, DCBLD1, DCBLD2, DCLK1, DCN, DCP2, DDC, DDR2, DDX39A, DDX60, DDX60L, DEFA5, DEFA6, DGKH, DHRS9, DIO2, DIPK2A, DKK1, DKK2, DKK3, DLG1, DLGAP5, DMBT1, DMD, DNASE1, DNMT1, DOCK10, DOCK11, DOCK2, DOCK4, DOCK5, DOCK8, DOK5, DPEP1, DPP10, DPY19L1, DPYSL2, DPYSL3, DRAM1, DSE, DST, DTL, DUOX2, DUSP5, DUSP6, DYNLT3, DYRK2, E2F3, EBF2, ECHDC3, ECI2, ECM1, ECM2, ECT2, EDIL3, EDNRA, EEIG2, EFEMP1, EFEMP2, EFNA1, EFNA5, EFNB2, EFS, EGF, EGFL6, EGLN3, EGR2, EGR3, EHBP1, EHF, EIF4G3, EIF5A2, ELAPOR1, ELF3, ELF4, ELK3, ELOVL5, ELOVL6, EMB, EMILIN1, EMILIN2, EMP3, ENC1, ENDOD1, ENG, ENO1, ENO2, ENPP1, ENPP2, ENTPD1, EOGT, EPB41L2, EPB41L3, EPB41L4B, EPDR1, EPHA3, EPHA4, EPHX1, EPHX2, EPOR, EPPK1, EPS8, EPSTI1, EPYC, ERAP2, EREG, ERG, ERI1, ERO1A, ERO1B, ERP27, ESM1, ETS1, ETS2, ETV1, EVA1C, EVI2A, EVI2B, F11, F13A1, F2R, F2RL2, F3, F5, F8, FAM171B, FAM20C, FAM3B, FAP, FAS, FAT1, FBLN1, FBN1, FBXO32, FCER1A, FCER1G, FCGR2A, FCGR2B, FCGR2C, FCGR3B, FCHO2, FDCSP, FERMT1, FERMT2, FEZ1, FEZ2, FGD5, FGD6, FGG, FGL1, FGL2, FHL2, FIBIN, FKBP10, FKBP11, FKBP7, FLI1, FLNA, FLRT3, FMNL2, FMNL3, FMO1, FMO3, FN1, FNDC1, FOSL2, FOXC1, FOXF1, FOXF2, FOXL1, FOXQ1, FPR1, FPR3, FRMD6, FRZB, FSCN1, FSTL1, FUS, FXYD3, FXYD5, FYB1, FYN, FZD1, FZD2, FZD7, GABRP, GALNS, GALNT10, GALNT5, GAMT, GAS1, GAS2, GAS2L3, GAS7, GASK1B, GATA3, GATA4, GATM, GBP1, GBP2, GBP3, GCAT, GCNT3, GDA, GEM, GFPT2, GGT5, GIMAP2, GINS1, GIPC2, GJA1, GJB2, GJB6, GJC1, GLDN, GLI2, GLI3, GLIPR1, GLIPR2, GLIS2, GLRX, GLS2, GLT8D2, GMNN, GNA13, GNA15, GNAI1, GNB4, GNMT, GNPTAB, GNS, GOLM1, GP2, GPC6, GPHA2, GPNMB, GPR137B, GPR183, GPR34, GPR65, GPR87, GPRC5A, GPT2, GPX1, GPX2, GPX8, GREM1, GRHL1, GRK5, GSDME, GSTA1, GSTA3, GUCA1C, GXYLT2, GZMA, H2BC5, HACD4, HAVCR2, HBEGF, HCLS1, HDGFL3, HENMT1, HEPH, HGF, HIF1A, HILPDA, HIP1, HK1, HK2, HLA-A, HLA-B, HLA-DMA, HLA-DMB, HLA-DOA, HLA-DPA1, HLA-DPB1, HLA-DQA1, HLA-DRA, HLA-DRB1, HLA-F, HLA-G, HMCN1, HMG20B, HMGA2, HMGCS2, HNMT, HOMER1, HOMER2, HOPX, HOXA3, HOXA5, HOXB2, HOXB3, HOXB6, HOXB7, HOXC6, HPN, HPS3, HPSE, HRH1, HS3ST1, HSD11B1, HSD17B6, HSPA6, HSPG2, HTR2B, HTRA1, IAPP, IBSP, ICAM1, ID1, ID3, IDS, IER3, IER5, IER5L, IFI16, IFI27, IFI35, IFI44, IFI44L, IFI6, IFIT1, IFIT2, IFIT3, IFITM1, IFITM2, IFITM3, IFNAR2, IFNGR1, IGDCC4, IGF2BP3, IGFBP2, IGFBP3, IGFBP4, IGFBP5, IGFBP7, IGSF6, IKBIP, IKZF1, IL10RA, IL18, IL1R1, IL1R2, IL1RN, IL22RA1, IL7R, IMPA2, INAVA, INHBA, INPP4B, INPP5F, INTU, IRAG1, IRAK2, IRAK3, IRF9, IRS1, ISG15, ISG20, ISLR, ISM1, ITGA1, ITGA2, ITGA3, ITGA4, ITGA5, ITGA9, ITGAM, ITGAV, ITGB1, ITGB2, ITGB4, ITGB5, ITGB8, ITGBL1, ITPR3, ITPRIPL2, ITSN1, JAK2, JAK3, JAM3, JCHAIN, JPT1, JUNB, JUP, KATNAL1, KATNBL1, KCNE4, KCNJ16, KCNJ5, KCNK1, KCNK3, KCNN4, KCNT2, KCTD12, KCTD20, KDM2A, KDM5B, KIAA0930, KIAA1217, KIF14, KIF1B, KIF26B, KIRREL1, KIRREL2, KITLG, KLB, KLF12, KLF2, KLF5, KLF7, KLHL29, KLHL6, KLK1, KLK10, KPNA2, KRT19, KRT23, KRT6A, KRT6B, KRT7, KRT8, KYNU, LACC1, LACTB, LAIR1, LAMA2, LAMA3, LAMA4, LAMB1, LAMB3, LAMC1, LAMC2, LAMP5, LAP3, LAPTM5, LATS2, LAYN, LBH, LCK, LCN2, LCP2, LCT, LDHA, LDLR, LDLRAD4, LEF1, LEMD1, LGALS1, LGALS2, LGALS3, LGALS3BP, LGALS4, LGMN, LHFPL6, LIF, LIFR, LIMS1, LIPG, LMCD1, LMO3, LMO4, LNPK, LOX, LOXL1, LOXL2, LPAR3, LPAR5, LPAR6, LPCAT1, LPCAT2, LPP, LRCH1, LRCH2, LRP12, LRRC15, LRRC32, LRRFIP1, LRRN1, LSAMP, LTBP1, LTBP2, LTBP3, LUM, LXN, LY6E, LY75, LY96, LYZ, LZTS1, MACROD2, MACROH2A1, MAD2L1, MAFB, MAFF, MAL2, MALL, MAML2, MAN1C1, MAP1B, MAP3K8, MAP4K4, MAP4K5, MARCKSL1, MARVELD1, MAST2, MAST4, MAT1A, MATN3, MBOAT1, MBOAT2, MCC, MCM6, MCOLN3, MCTP1, MCUB, MDFIC, MDK, MEF2A, MEF2C, MEGF6, MELK, MELTF, MEOX1, MEOX2, MEP1A, MEP1B, MET, MFAP2, MFAP5, MFGE8, MFHAS1, MGLL, MGP, MICAL2, MICB, MINDY2, MITF, MLIP, MLLT11, MLLT3, MLPH, MMD, MMP1, MMP10, MMP11, MMP12, MMP14, MMP16, MMP2, MMP28, MMP7, MMP9, MN1, MNDA, MOXD1, MPDZ, MPEG1, MPP7, MPZL1, MPZL2, MR1, MRC1, MRC2, MREG, MRGPRF, MS4A1, MS4A4A, MS4A6A, MS4A7, MSLN, MSMO1, MSN, MSR1, MSRB1, MSRB2, MSRB3, MT1F, MT1G, MT1M, MTMR11, MTTP, MTUS2, MUC20, MUC4, MUC5B, MUCL3, MVP, MX1, MX2, MXD1, MXRA5, MXRA8, MYADM, MYCL, MYH10, MYL9, MYLK, MYO1D, MYO1E, MYO9A, MYOF, MYRIP, N4BP1, NABP1, NALCN, NAMPT, NAP1L1, NAP1L3, NAV1, NAV3, NBL1, NCEH1, NCF2, NCK1, NCKAP1L, NCOA7, NDC80, NDNF, NEDD9, NEK2, NEK6, NET1, NEURL1B, NFE2L3, NFKBIZ, NGB, NHS, NHSL2, NIBAN1, NID1, NID2, NINJ2, NMI, NMU, NOTCH3, NOX4, NPC1, NPL, NPR3, NQO1, NR2F1, NR2F2, NR5A2, NREP, NRG4, NRK, NRP1, NRP2, NRTN, NT5DC2, NT5E, NUAK1, NUCB2, NUSAP1, OAS1, OAS2, OAS3, OGFRL1, OLFM4, OLFML1, OLFML2B, OLFML3, OLR1, OMD, ONECUT2, OPN3, OSBPL10, OSBPL3, OSBPL8, OSMR, OSR2, OTC, P2RX1, P2RX7, P3H1, P4HB, PAIP2B, PAK3, PALLD, PANX1, PAPLN, PAPPA, PAQR8, PARP9, PBLD, PCDH18, PCDH7, PCDHB14, PCNX2, PCOLCE, PCSK5, PDE10A, PDE1A, PDE4B, PDGFC, PDGFRA, PDGFRB, PDGFRL, PDIA2, PDK4, PDLIM3, PDLIM4, PDLIM5, PDLIM7, PDP1, PDPN, PDZD2, PDZK1, PDZK1IP1, PEA15, PEBP4, PELI1, PELO, PERP, PEX5L, PEX7, PFKFB3, PFKP, PFN1, PGK1, PGM2, PGM2L1, PHF14, PHF20, PHLDA1, PHLDA2, PHTF2, PI15, PI3, PIEZO1, PIEZO2, PIK3CG, PIWIL2, PKD2, PKDCC, PKIA, PKM, PLA2G7, PLA2R1, PLAAT4, PLAAT5, PLAC8, PLAT, PLAU, PLAUR, PLCB4, PLCE1, PLD1, PLEC, PLEK2, PLEKHA2, PLEKHG1, PLEKHH2, PLK2, PLN, PLOD2, PLPP4, PLPPR4, PLS1, PLS3, PLSCR1, PLXDC1, PLXDC2, PLXNA1, PLXNC1, PM20D1, PMAIP1, PMEPA1, PMP22, PNLIPRP1, PNLIPRP2, PNMA1, PNMA2, POFUT4, POGLUT2, PON2, POSTN, POU2AF1, PPID, PPL, PPP1R18, PPP1R3B, PPY, PRAG1, PRC1, PRDM1, PRDX1, PRDX4, PRELP, PRICKLE1, PRICKLE2, PRKCI, PRKG1, PRLR, PROM1, PROS1, PRR11, PRR16, PRR5L, PRRG1, PRRX1, PRSS23, PRSS3, PRTFDC1, PSAT1, PSMB8, PSMB9, PTBP3, PTGER4, PTGFRN, PTGIS, PTGS1, PTGS2, PTK2, PTPN12, PTPN13, PTPN14, PTPRC, PTPRE, PTPRG, PTPRM, PTTG1, PXDN, PXMP2, PYCARD, QKI, QPCT, RAB23, RAB26, RAB31, RAB3D, RAB8B, RAC2, RACGAP1, RAI14, RALA, RAP2A, RAP2B, RAPH1, RARRES1, RASAL2, RASGRF2, RASGRP1, RASSF2, RASSF8, RBFOX2, RBM20, RBMS1, RBMS2, RBMS3, RBP2, RBPJL, RCN1, RCN3, RCSD1, RECK, RECQL, REEP1, REG4, RELL1, RESF1, RFTN1, RGN, RGS1, RGS10, RGS4, RHBDL2, RHOBTB1, RHOH, RHOJ, RHPN2, RIT1, RNASE1, RNASE6, RNASEL, RND3, RNF145, RNF186, RNF213, RNF217, ROBO1, RRAS, RRM2, RSAD2, RTP4, RUNX1T1, RUNX2, RUNX3, S100A10, S100A11, S100A13, S100A14, S100A16, S100A2, S100A4, S100A6, S100G, S100P, SACK1B, SACK1D, SAMD9, SAMD9L, SAMSN1, SAP30, SAT1, SCD, SCEL, SCGB2A1, SCIN, SCNN1A, SCRG1, SDC1, SDC4, SDR16C5, SEC11C, SEC23A, SEL1L, SELL, SELPLG, SEMA3C, SEMA6D, SERPINA1, SERPINA3, SERPINB2, SERPINB3, SERPINB5, SERPINB9, SERPINE1, SERPINE2, SERPINF1, SERPING1, SERPINH1, SERPINI1, SERPINI2, SESTD1, SFMBT2, SFN, SFRP2, SFRP4, SFTA2, SFTPC, SFXN3, SGCB, SGIP1, SGK2, SGMS2, SGPP2, SH3KBP1, SH3PXD2A, SH3PXD2B, SH3RF3, SHISA2, SIDT2, SIPA1L2, SIRPA, SKAP2, SKI, SKIL, SLA, SLAMF8, SLC11A1, SLC12A2, SLC16A1, SLC16A10, SLC16A14, SLC16A4, SLC16A6, SLC17A4, SLC1A1, SLC1A2, SLC1A3, SLC20A1, SLC22A3, SLC24A3, SLC25A15, SLC25A34, SLC25A45, SLC27A2, SLC2A1, SLC2A3, SLC30A2, SLC35G1, SLC38A5, SLC38A6, SLC39A10, SLC39A14, SLC39A5, SLC39A8, SLC41A1, SLC43A1, SLC43A3, SLC44A1, SLC44A4, SLC6A14, SLC6A6, SLC7A7, SLC8A1, SLC9B2, SLCO3A1, SLFN11, SLFN5, SLIT2, SLPI, SMAD7, SMAD9, SMC4, SMOC2, SMPDL3B, SMS, SMURF1, SMYD3, SNAI2, SNX10, SOCS3, SOD2, SOX11, SOX15, SOX4, SOX9, SPACA3, SPAG1, SPAG4, SPARC, SPATS2L, SPIRE1, SPOCK1, SPON1, SPP1, SPRED1, SPRY4, SPTAN1, SPTLC2, SPX, SQLE, SRGAP2C, SRGN, SRPX2, SSH1, SSPN, ST3GAL1, ST6GAL1, ST6GAL2, ST6GALNAC1, ST6GALNAC5, ST8SIA4, STAMBPL1, STAT1, STC2, STEAP1, STEAP2, STING1, STK38, STMN2, STON1, STS, STX6, STX7, STYK1, SUCNR1, SUGCT, SULF1, SULF2, SULT1C2, SUSD2, SVIL, SWAP70, SYBU, SYCN, SYNPO2, SYT11, SYT13, SYTL2, SYTL4, TACSTD2, TAF9B, TAFA5, TAGAP, TAGLN, TAGLN2, TANC2, TAP1, TAP2, TBCB, TBL1XR1, TCEA3, TCEAL7, TCF4, TCN1, TDO2, TEAD1, TENT5C, TEP1, TEX11, TFAP2A, TFEC, TFF1, TFPI, TGFB1, TGFB1I1, TGFB2, TGFBI, TGFBR1, TGIF1, TGM2, THBS1, THBS2, THBS4, THEMIS2, THSD7A, THY1, TIAM1, TIGAR, TIMP1, TIMP2, TIMP3, TLR1, TLR2, TLR4, TLR7, TLR8, TM4SF1, TM6SF1, TMC5, TMED6, TMEM119, TMEM158, TMEM165, TMEM176B, TMEM200A, TMEM200B, TMEM204, TMEM255A, TMEM43, TMEM45A, TMEM45B, TMEM47, TMEM52, TMEM87A, TMEM97, TMOD3, TMPRSS15, TMPRSS3, TMPRSS4, TMSB10, TMTC3, TNC, TNFAIP2, TNFAIP3, TNFAIP6, TNFRSF10A, TNFRSF11B, TNFRSF19, TNFRSF21, TNFSF10, TNFSF11, TNFSF13B, TNFSF4, TNIK, TOP2A, TOP6BL, TOX3, TPBG, TPM1, TPM2, TPM4, TPRG1, TPSAB1, TPSB2, TPST1, TPST2, TRAF3IP3, TRAM2, TREM1, TREM2, TRHDE, TRIB2, TRIM14, TRIM22, TRIM29, TRIM31, TRIM50, TRIM59, TRIO, TRNP1, TRPC1, TRPS1, TSHZ2, TSHZ3, TSPAN1, TSPAN2, TSPAN8, TSPO, TUBA1A, TUBA1B, TUBA1C, TUBA4A, TUBB, TUBB6, TWIST1, TWSG1, TYROBP, UACA, UBA6, UBE2D1, UBE2E2, UBE2L6, UBE2S, UCHL1, UGCG, UGT2A3, UHMK1, ULBP2, UNC5B, UTP25, VASH1, VCAM1, VCAN, VCL, VDR, VEGFC, VEPH1, VGLL3, VGLL4, VIM, VMP1, VNN1, VSIG1, VSIG4, WDR72, WFDC2, WIPF1, WNT2, WNT5A, WWTR1, XAF1, XDH, XRCC4, XYLT1, YAP1, YWHAB, YWHAH, YWHAZ, ZC2HC1A, ZC3HAV1L, ZCCHC24, ZEB1, ZEB2, ZFHX4, ZFPM2, ZG16, ZG16B, ZNF117, ZNF217, ZNF267, ZNF281, ZNF365, ZNF521, ZNF532, ZNF703, ZNF83, ZWINT, ZYX
Column: 12885_2020_6533_MOESM1_ESM.xls-GSE15471-Gene_symbol
Caption: expressed genes in PDAC, we performed a meta-analysis of microarray data available in Table **1**  Additional file 1: Table S1. Microarray gene expression results from the six studies here. Excel file with information of spot ID, adjusted p-value ≤0.05, |log2FC| ≥ 1,Gene symbol, Gene.ID (ENTREZ_GENE_ID)

Paper: PMC6995241 (part 1 of 3)
